Paper: PMC12149114
Source: Rummagene, which extracts columns of genes from supplementary tables. Genes are given as human symbols even where the study used another organism, and not in the table's order.

Column: DataSheet1.docx-0-Gene
Genes (6): GAPDH, IL6, JAK1, LIF, RETNLB, STAT3
